Paper: PMC9600577
Source: Rummagene, which extracts columns of genes from supplementary tables. Genes are given as human symbols even where the study used another organism, and not in the table's order.

Column: mbio.01891-22-s0006.docx-0-Target
Genes (28): B3GAT1, CCR10, CCR2, CCR4, CCR5, CCR6, CCR7, CD19, CD27, CD28, CD38, CD4, CD69, CD7, CD8A, CXCR3, CXCR4, CXCR5, DNA2, ICAM1, ICOS, IL7R, ITGB2, KLRB1, PECAM1, SELL, THY1, TNFRSF4
